Source: Rummagene, which extracts columns of genes from supplementary tables. Genes are given as human symbols even where the study used another organism, and not in the table's order.

Genes (111): AGRN, AGT, AKAP8L, ALPL, APMAP, ATP6AP1, B4GALT1, BGN, BIRC6, BMP1, BTN1A1, C2, C8G, CD109, CD14, CD36, CD44, CD47, CD63, CD82, CNTFR, COL14A1, CREB3L1, CREG1, CRISP3, CRTAP, CSF2RB, CTSD, CTSK, ENG, ENPP3, EVI2B, FAM20C, FBXL13, FCGR2B, FDFT1, FGFBP1, FGG, FOLR1, FST, GAK, GBA1, GGT1, GLG1, GP2, GRN, HECTD4, HHIPL2, HP, HPSE, HSPA5, HSPG2, HYOU1, IFI44L, IGSF5, IL17REL, IL18BP, JCHAIN, LBP, LCN2, LGALS3BP, LPL, LPO, LRP1B, LTF, MAN2B1, MFGE8, MSTN, MTTP, MUC1, MUC15, NT5E, OLFML3, OS9, OSMR, P4HA1, P4HA2, PCYOX1, PDGFC, PHTF1, PIGR, PKHD1L1, PLBD2, PLOD3, POFUT4, PSAP, PTGDS, RAB3D, RBM43, RNASE2, RNASE4, SCGB2A2, SEMA3C, SEMA7A, SERPING1, SIL1, SIRPA, SLC28A3, SLC34A2, SRRM5, SSR2, SYCP1, TGFB1, TGFB2, TIMP3, TLR2, TLR7, TMEM59, TOR4A, WNT10A, XDH
Column: mmc1.docx-0-Gene_name
Caption: Multimedia component 1

Paper: PMC8763629
